Gene lists read by software from the paper's tables and supplementary files (Rummagene). Names were converted to human gene symbols, whatever the organism studied; row order is not kept.

Genes (5): F7 F3 F5 ATP5PF F2
Column: pharmaceutics-15-02783.nxml--Formulation_Number
Caption: We used seven different verum formulations (**Table 1**)  Formulations investigated in the studyF1F2F3F4F5F6F7

Paper: PMC10747838
